Paper: PMC12400574
Source: Rummagene, which extracts columns of genes from supplementary tables. Genes are given as human symbols even where the study used another organism, and not in the table's order.

Column: 12888_2025_Article_7215.nxml-Table_1-Abbreviation
Genes (7): BAG6, C6orf47, CLIC1, GPANK1, MID1, MSH5, PRB3
